Source: Rummagene, which extracts columns of genes from supplementary tables. Genes are given as human symbols even where the study used another organism, and not in the table's order.

Genes (87): BBS12, CCT2, CCT3, CCT4, CCT5, CCT6A, CCT6B, CCT7, CCT8, CRYAA, CRYAB, DNAJA2, DNAJA3, DNAJA4, DNAJB1, DNAJB11, DNAJB12, DNAJB13, DNAJB14, DNAJB2, DNAJB4, DNAJB5, DNAJB6, DNAJB7, DNAJB8, DNAJB9, DNAJC1, DNAJC10, DNAJC11, DNAJC12, DNAJC13, DNAJC14, DNAJC15, DNAJC16, DNAJC17, DNAJC18, DNAJC19, DNAJC2, DNAJC21, DNAJC22, DNAJC24, DNAJC25, DNAJC27, DNAJC28, DNAJC3, DNAJC30, DNAJC4, DNAJC5, DNAJC5B, DNAJC5G, DNAJC6, DNAJC7, DNAJC8, DNAJC9, GAK, HSCB, HSP90AB1, HSP90B1, HSPA12A, HSPA12B, HSPA13, HSPA14, HSPA1B, HSPA1L, HSPA2, HSPA4, HSPA4L, HSPA5, HSPA6, HSPA8, HSPA9, HSPB2, HSPB3, HSPB6, HSPB7, HSPB8, HSPB9, HSPD1, HSPE1, HYOU1, IFT25, MKKS, OFD1, SACS, SEC63, TCP1, TRAP1
Column: biology-10-00247.nxml--HSP_Family
Caption: associated with prognosis and current clinical-pathological parameters was assessed using bcGeneXMiner and GOBO databases (**Table 4**)  Relationship between HSPs mRNA expression in BC and clinical-pathological parameters, including estrogen receptor (ER), progesterone receptor (PR), and human epidermal growth receptor 2 (HER) status, lymph node (N) involvement, and grading (G1–G2–G3). Data were retrieved for each HSP using bcGeneXMiner and the grading was assessed using GOBO database. p < 0.05 was considered significant (p < 0.05 *, p < 0.01 **, p < 0.001 ***)HSPA1AHSPA8HSPA14HSPB1HSP90AA1TCP1CCT2CCT3CCT4CCT6ACCT7CCT8HSPD1DNAJA1DNAJB11DNAJC2DNAJC5DNAJC9DNAJC17HSPA2BBS12DNAJB14DNAJC4DNAJC5GDNAJC10DNAJC12DNAJC14DNAJC19CRYAB

Genes (25): CCT2, CCT3, CCT4, CCT5, CCT6A, CCT7, CCT8, HSP90AA1, HSP90AB1, HSP90B1, HSPA13, HSPA14, HSPA1A, HSPA1L, HSPA2, HSPA4, HSPA5, HSPA6, HSPA8, HSPA9, HSPD1, HSPE1, HSPH1, HYOU1, TRAP1
Column: biology-10-00247.nxml--List_of_HSPs_Up-Regulated_in_BC

Genes (25): DNAJA1, DNAJA3, DNAJA4, DNAJB11, DNAJB2, DNAJB6, DNAJC1, DNAJC10, DNAJC11, DNAJC12, DNAJC14, DNAJC17, DNAJC19, DNAJC2, DNAJC21, DNAJC22, DNAJC30, DNAJC4, DNAJC5, DNAJC5B, DNAJC7, DNAJC9, GAK, HSPB1, IFT25
Column: biology-10-00247.nxml--List_of_HSPs_Up-Regulated_in_BC_1

Genes (26): BBS10, BBS12, CCT6B, CRYAB, DNAJA2, DNAJB13, DNAJB14, DNAJB4, DNAJB7, DNAJC13, DNAJC18, DNAJC24, DNAJC27, DNAJC28, DNAJC5G, DNAJC6, DNAJC8, HSPA12A, HSPA12B, HSPA4L, HSPB2, HSPB6, HSPB7, HSPB9, SACS, TCP1
Column: biology-10-00247.nxml--List_of_HSPs

Genes (34): BBS12, CCT2, CCT3, CCT4, CCT6A, CCT7, CCT8, CRYAB, DNAJA1, DNAJB1, DNAJB11, DNAJB12, DNAJB14, DNAJB8, DNAJC10, DNAJC12, DNAJC14, DNAJC16, DNAJC17, DNAJC19, DNAJC2, DNAJC4, DNAJC5, DNAJC5G, DNAJC9, HSP90AA1, HSPA14, HSPA1A, HSPA1B, HSPA2, HSPA8, HSPB1, HSPD1, TCP1
Column: biology-10-00247.nxml--Gene

Genes (29): BBS12, CCT2, CCT3, CCT4, CCT6A, CCT7, CCT8, CRYAB, DNAJA1, DNAJB11, DNAJB14, DNAJC10, DNAJC12, DNAJC14, DNAJC17, DNAJC19, DNAJC2, DNAJC4, DNAJC5, DNAJC5G, DNAJC9, HSP90AA1, HSPA14, HSPA1A, HSPA2, HSPA8, HSPB1, HSPD1, TCP1
Column: biology-10-00247.nxml--Gene_Name

Paper: PMC8004706
